Paper: PMC5022076 (part 1 of 2)
Source: Rummagene, which extracts columns of genes from supplementary tables. Genes are given as human symbols even where the study used another organism, and not in the table's order.

Column: tp2016119x6.xlsx-DTW_results-Unnamed_0
Caption: Click here for additional data file
Genes (501): ABCB1, ACACB, ADAMTS9, ADAMTSL2, ADD3, ADM, AGTPBP1, ALDH1A3, ALK, ANGPTL2, APBB3, ARHGAP36, ARHGAP42, ARHGDIB, ARHGEF3, ARL6IP5, ARSJ, ASCL1, ASF1B, ASPM, ASS1, ATP7A, AURKA, AURKB, BAALC, BAMBI, BASP1, BCAT1, BHLHE40, BIRC5, BLM, BUB1, C18orf32, CACNB3, CADM1, CADM4, CAP2, CAPNS1, CARD9, CARTPT, CCDC184, CCDC24, CCDC86, CCNA2, CCNB1, CCNB2, CCNF, CD248, CDC20, CDC25A, CDC45, CDCA5, CDCA7, CDCA8, CDH11, CDH15, CDK1, CDK5R2, CDKN2D, CDKN3, CDT1, CELF3, CENPA, CENPE, CENPF, CENPK, CENPM, CENPN, CENPU, CENPW, CEP44, CEP55, CGA, CHCHD3, CHGB, CHST7, CHST8, CIB1, CKAP2L, CKS2, CMTM8, CNN2, CNR1, COL13A1, COL17A1, COL26A1, COL3A1, COL4A1, COL6A2, COQ10B, COQ8A, CPED1, CPNE4, CRABP1, CRABP2, CRELD2, CRISPLD1, CRTAC1, CRYGC, CSRNP1, CUX2, CXADR, CXCR4, CYBA, CYFIP2, CYP26A1, CYP26B1, CYSTM1, DBH, DCLK1, DDAH2, DDIAS, DDIT3, DDIT4, DDX39A, DHRS3, DIPK1A, DKK1, DKK2, DKK3, DLG2, DLGAP5, DLX5, DNAAF5, DNM3, DOK4, DPYSL3, DSCC1, DTL, DUSP6, ECEL1, ECT2, EDNRA, EEIG2, EFEMP2, EFNB2, EGR1, EHBP1L1, ELMO1, ENC1, ENDOG, ENO3, ENOSF1, ENPP2, ESPL1, EVA1A, EXO1, EXOSC5, EZR, FAM131A, FAM163A, FAM167A, FAM241B, FANCI, FAT1, FBP1, FBXO8, FEN1, FLNB, FLNC, FLOT1, FOXM1, GABARAPL1, GAL, GAP43, GAR1, GATA3, GDF15, GINS2, GLRX, GLS, GNG11, GNG2, GNG3, GNG7, GNG8, GOLT1A, GPC2, GPR137C, GPR162, GPX3, GRIA2, GRK5, GSE1, GUCA1A, H2AC19, H2AC20, H2AX, H2BC12, H2BC9, HACL1, HBQ1, HEATR1, HEBP2, HELZ2, HES6, HEY1, HJURP, HMGB2, HMMR, HOXC8, HOXD1, HOXD8, HOXD9, HROB, HS3ST2, HSPA5, HTR2B, ID1, ID2, ID3, IDH1, IFI6, IGFBP3, IGFBP4, IL10RB, IL13RA2, IL17RC, INSM2, IQCN, IRF9, ISOC1, ISYNA1, ITGB3BP, ITGB5, ITPKB, KANK4, KCNF1, KIAA1614, KIF11, KIF14, KIF1A, KIF20A, KIF20B, KIF22, KIF2C, KIF4A, KIFC1, KLC1, KLF13, KNTC1, LAMA5, LAMC1, LAMP5, LAYN, LGALS1, LIN7B, LMNB1, LMO4, LMTK3, LPAR1, LRRN3, LRRN4CL, LUM, LYAR, LYPD1, MAD2L1, MANF, MANSC1, MAP3K1, MAPRE3, MARCHF11, MCM10, MCM2, MCM4, MCM5, MCM6, MCM7, MEF2D, MELK, MFSD2B, MGAT5, MICOS10-NBL1, MIS18BP1, MMP11, MPPED2, MSRB2, MT-ND6, MTHFD2, MVD, MYADM, MYB, MYC, MYO1D, NAP1L1, NAP1L5, NCAM2, NCAPD2, NCAPG, NCOA7, NDC80, NDN, NEFM, NEK2, NELL2, NEMP1, NLGN3, NLRP1, NOC3L, NOP16, NPY, NR2F1, NREP, NRSN1, NUSAP1, OCEL1, OIP5, OSBPL10, PABPC4, PALLD, PAM, PARD6A, PBK, PCDH17, PCNX4, PDE7B, PDGFRA, PDGFRL, PDIA4, PDLIM7, PDSS1, PGM2L1, PHOX2A, PI15, PIMREG, PLD3, PLEKHA6, PLK4, PLPPR3, PLPPR4, PMP22, POC1A, POLA1, POLA2, POLE2, POLQ, POU2AF2, PPIC, PPP1R15A, PPP2R2C, PPRC1, PRC1, PRIM1, PRKCH, PROS1, PRR11, PRR16, PRSS12, PTEN, PTGER2, PTPRN, PTTG1, PUS7, QPRT, RAB6B, RABAC1, RAD51AP1, RAD54L, RAMP1, RARB, RBM20, RBM28, RBP1, RCC1, RDH10, REEP1, REEP2, RERG, RET, RFTN1, RGMA, RHBDF1, RHOC, RHOU, RIMS3, RMI2, RND2, RND3, RNF144A, RNF213, RORB, RPL29, RPS21, RPS7, RRAS, RRM1, RRM2, RRS1, RUNDC3B, RUSC1, SACK1D, SAMD11, SAPCD2, SCG2, SCG5, SDC2, SDCBP, SEL1L3, SELENOM, SELENOW, SEMA3A, SEMA6C, SERINC2, SERPINI1, SFRP1, SGIP1, SH3BGRL2, SH3BGRL3, SHD, SHISA5, SHMT2, SHTN1, SIPA1, SIX3, SKA1, SLC22A17, SLC2A1, SLC2A6, SLC30A3, SLC50A1, SLC8A2, SLIT2, SMAD6, SMC4, SMIM1, SMIM14, SMOC1, SNCA, SNCAIP, SORL1, SPATS2L, SPC24, SPOCK1, SPRY1, SPRY2, SPRY4, SQSTM1, SSRP1, STMN4, STOM, SUV39H1, SYP, SYT1, SYT13, SYT4, TACC3, TBX3, TCEAL2, TENT5A, TFAM, TFPI2, TIMELESS, TINF2, TK1, TLE4, TLX2, TM7SF2, TMEM100, TMEM205, TMEM50B, TMEM54, TMEM59L, TMSB4X, TNFRSF12A, TNS3, TOP2A, TOX2, TP53INP2, TPST1, TPX2, TRIB2, TRIL, TRIP13, TRMU, TROAP, TRPM4, TSACC, TSHZ3, TSPAN1, TTF2, TTK, TTLL12, TUBB2A, TXK, TYMS, UBE2C, UHRF1, UNC5A, UPP1, VASH1, VCAN, VIP, WEE1, XPNPEP1, YBX2, ZC3H12C, ZCCHC12, ZFPM1, ZNF423, ZNF467, ZYX

Column: tp2016119x3.xlsx-Gene-lists-Unnamed_2
Caption: Click here for additional data file
Genes (165): ACSL4, ADSL, AFF2, AHI1, ALDH5A1, ALDH7A1, ARID1B, ARX, ASMT, ATP13A4, ATRX, AUTS2, AVPR1A, BCL2, BDNF, BLTP2, BRAF, C4B, CACNA1C, CACNA1E, CACNA1F, CADM1, CASK, CDH10, CDH9, CDKL5, CEP290, CHD7, CHRNA4, CHRNB2, CNTNAP2, COMT, CREBBP, CYFIP1, DBH, DCX, DHCR7, DISC1, DMD, DMPK, DNAH5, DRD3, DRD4, EHMT1, EIF4E, EN2, FBXO33, FEZF1, FEZF2, FGD1, FHIT, FMR1, FOXG1, FOXP1, FOXP2, FTSJ1, GABRA4, GABRA5, GABRB1, GABRB3, GABRG3, GAD1, GAMT, GRIA3, GRIK2, GRIN3B, GRPR, GSE1, GSTM1, HLA-DRB1, HOXA1, HRAS, IGF2, IL1RAPL1, IMMP2L, IQSEC2, ITGB3, KCND2, KCNMA1, KDM5C, KMT5B, KRAS, L1CAM, LRFN5, LRP1, MACROD2, MAOA, MAP2K1, MAPK1, MAPK3, MARK1, MBD5, MECP2, MED12, MEF2C, MEGF11, MET, METTL22, MID1, MKKS, NDP, NF1, NFIX, NHS, NIPA1, NIPBL, NLGN3, NLGN4X, NRXN1, NRXN2, NSD1, NTF3, NTF4, OCRL, OTX1, OXTR, PAFAH1B1, PAH, PITX1, POGZ, POMGNT1, PQBP1, PRKCB, PRKX, PTEN, PTPN11, RAB39B, RAI1, RAPGEF4, RBFOX1, RELN, RIMS3, RNF135, RPE65, RPGRIP1L, RPL10, RPS6KA3, SATB2, SBF1, SCN1A, SCN2A, SEMA5A, SEZ6L2, SGSH, SHANK2, SHANK3, SLC22A9, SLC25A12, SLC6A4, SLCO1C1, ST8SIA2, TBR1, TBX1, TRIO, TSC1, TSC2, TTN, TUBA1A, TUBGCP5, UBE3A, UPF3B, UPP2, VIP, VPS13B, YWHAE

Column: tp2016119x3.xlsx-Gene-lists-Unnamed_4
Caption: Click here for additional data file
Genes (341): ABAT, ADA, ADK, ADNP, ADORA2A, ADRB2, ADSL, AFF2, AFF4, AGAP1, AGBL4, AGMO, AGTR2, AHI1, ALDH5A1, ALOX5AP, ANK2, ANKRD11, ANXA1, APBA2, APC, AR, ARHGAP15, ARID1B, ARNT2, ARX, ASMT, ASS1, ASTN2, ATP10A, ATP2B2, ATRX, AUTS2, AVPR1A, BAIAP2, BCKDK, BCL2, BICDL1, BTAF1, C4B, CA6, CACNA1C, CACNA1D, CACNA1F, CACNA1G, CACNA1H, CACNB2, CADM1, CADPS2, CAMTA1, CC2D1A, CD44, CDH10, CDH22, CDH8, CDH9, CDKL5, CEP41, CHD2, CHD7, CHD8, CHRNA7, CHST5, CIMAP1D, CLTCL1, CNTN4, CNTNAP2, CNTNAP4, CNTNAP5, COP1, CREBBP, CSNK1D, CTNNA3, CTNNB1, CTTNBP2, CUL3, CXCR3, CYP11B1, DAB1, DAPK1, DCTN5, DCUN1D1, DDX11, DDX53, DEAF1, DHCR7, DIAPH3, DIPK2A, DISC1, DLGAP2, DLX1, DLX2, DLX6, DMD, DMPK, DPP10, DPP6, DPYD, DRD3, DYRK1A, EGR2, EHMT1, EIF4E, EML1, EN2, EPC2, EPHA6, EPHB6, ERBB4, ESR1, ESR2, ESRRB, EXT1, F13A1, FABP5, FABP7, FBXO33, FBXO40, FEZF2, FGD1, FGFBP3, FHIT, FLT1, FMR1, FOXG1, FOXP1, FOXP2, FRK, FRMPD4, GABRA4, GABRB1, GABRB3, GALNT13, GLO1, GLRA2, GNA14, GNB1L, GOLM2, GPC6, GPR139, GPX1, GRID2, GRIK2, GRIN2A, GRIN2B, GRIP1, GRM8, GRPR, GSTM1, GTF2I, HDAC4, HEPACAM, HLA-A, HMGN1, HNRNPH2, HOXA1, HOXB1, HRAS, HS3ST5, HSD11B1, HTR1B, HTR2A, HTR3A, HTR3C, HTR7, ICA1, IL1R2, IL1RAPL1, IL1RAPL2, IMMP2L, INPP1, ITGA4, ITGB3, ITGB7, JMJD1C, KATNAL2, KCNJ10, KCNMA1, KCTD13, KHDRBS2, KIAA1586, KMT5B, LAMB1, LAMC3, LMX1B, LRFN5, LRP2, LRRC1, LZTS2, MACROD2, MAOA, MAP2, MAPK3, MARK1, MBD1, MBD3, MBD4, MBD5, MCPH1, MDGA2, MECP2, MED12, MEF2C, MET, MRTFB, MSR1, MTF1, MTHFR, MYO16, MYO1A, NBEA, NCKAP5L, NDUFA5, NF1, NFIA, NIPBL, NLGN1, NLGN3, NLGN4X, NLGN4Y, NOS1AP, NOS2, NPAS2, NRCAM, NRP2, NRXN1, NRXN2, NRXN3, NSD1, NSMCE3, NTNG1, NTRK1, NTRK3, NXPH1, OPHN1, OPRM1, OR1C1, OXTR, PCDH10, PCDH19, PCDH9, PDZD4, PECR, PER1, PIK3CG, PINX1, PITX1, PLCD1, PLN, POGZ, PON1, PPP1R1B, PPP1R3F, PRKCB, PRKN, PSD3, PSMD10, PTCHD1, PTEN, PTGS2, PTPN11, RAB39B, RAI1, RAPGEF4, RB1CC1, RBFOX1, RBMS3, REEP3, RELN, RGS7, RHOXF1, RIMS3, ROBO1, RORA, RPL10, RPS6KA2, SATB2, SCN1A, SCN2A, SDC2, SEMA5A, SETD2, SETD5, SEZ6L2, SH3KBP1, SHANK1, SHANK2, SHANK3, SLC16A3, SLC1A1, SLC25A12, SLC30A5, SLC38A10, SLC4A10, SLC6A4, SLC6A8, SLC9A6, SLC9A9, SND1, SNTG2, SOX5, SPAST, ST7, STK39, SUCLG2, SYN1, SYNE1, SYNGAP1, SYT17, TAF1L, TBC1D5, TBL1X, TBL1XR1, TBR1, TBX1, TDO2, TERB2, TGM3, TLK2, TMLHE, TNIP2, TPH2, TSC1, TSC2, TSN, TSPAN7, TSPOAP1, TTN, UBE2H, UBE3A, UBE3B, UBL7, UBR7, UPF3B, VASH1, VPS13B, WNK3, WNT2, XIRP1, ZBTB20, ZSWIM5

Column: tp2016119x3.xlsx-Gene-lists-Unnamed_6
Caption: Click here for additional data file
Genes (250): ABAT, ADA, ADK, ADNP, ADORA2A, ADRB2, ADSL, AFF2, AGAP1, AGBL4, AGMO, AGTR2, AHI1, ALDH5A1, ANK2, ANKRD11, ANXA1, APBA2, AR, ARID1B, ARNT2, ARX, ASMT, ASTN2, ATP10A, ATP2B2, AUTS2, AVPR1A, BCKDK, BICDL1, C4B, CA6, CACNA1C, CACNA1F, CACNA1H, CACNB2, CADM1, CADPS2, CC2D1A, CDH10, CDH22, CDH8, CDH9, CDKL5, CEP41, CHD2, CHD7, CHD8, CHRNA7, CIMAP1D, CLTCL1, CNTN4, CNTNAP2, CNTNAP4, CNTNAP5, CTNNA3, CTNNB1, CUL3, CYP11B1, DDX53, DEAF1, DHCR7, DIPK2A, DISC1, DLGAP2, DLX2, DLX6, DMD, DMPK, DPP10, DPP6, DPYD, DRD3, DYRK1A, EHMT1, EIF4E, EN2, EPC2, ESR2, ESRRB, EXT1, FABP5, FBXO33, FBXO40, FEZF2, FHIT, FMR1, FOXP1, FOXP2, FRK, GABRA4, GABRB3, GALNT13, GLO1, GNB1L, GOLM2, GPC6, GPX1, GRID2, GRIK2, GRIN2A, GRIN2B, GRIP1, GSTM1, GTF2I, HDAC4, HEPACAM, HLA-A, HMGN1, HOXA1, HRAS, HS3ST5, HSD11B1, HTR1B, HTR3A, HTR3C, ICA1, IL1R2, IL1RAPL1, IL1RAPL2, INPP1, ITGB3, KATNAL2, KCNJ10, KCNMA1, KCTD13, KHDRBS2, KIAA1586, KMT5B, LAMB1, LMX1B, LRFN5, LRP2, LRRC1, LZTS2, MACROD2, MAOA, MAPK3, MARK1, MBD1, MBD3, MBD4, MBD5, MCPH1, MDGA2, MECP2, MEF2C, MET, MRTFB, MSR1, MTF1, MTHFR, MYO16, NBEA, NDUFA5, NF1, NIPBL, NLGN1, NLGN3, NLGN4X, NLGN4Y, NPAS2, NRCAM, NRP2, NRXN1, NRXN2, NRXN3, NSD1, NSMCE3, NTNG1, NTRK1, NTRK3, NXPH1, OPHN1, OR1C1, OXTR, PCDH10, PCDH19, PCDH9, PER1, PIK3CG, PITX1, PLN, POGZ, PON1, PPP1R1B, PRKCB, PRKN, PSD3, PTCHD1, PTEN, PTGS2, RAB39B, RAI1, RAPGEF4, RBFOX1, REEP3, RELN, RGS7, RHOXF1, RIMS3, RPL10, RPS6KA2, SATB2, SCN1A, SCN2A, SDC2, SEMA5A, SETD2, SETD5, SEZ6L2, SHANK1, SHANK2, SHANK3, SLC1A1, SLC25A12, SLC38A10, SLC4A10, SLC6A4, SLC6A8, SLC9A6, SLC9A9, SND1, SNTG2, SOX5, ST7, STK39, SYN1, SYNE1, SYNGAP1, SYT17, TBC1D5, TBL1X, TBL1XR1, TBR1, TBX1, TDO2, TERB2, TMLHE, TSC1, TSC2, TSPAN7, TSPOAP1, UBE2H, UBE3A, UPF3B, VASH1, VPS13B, WNK3, ZBTB20

Column: tp2016119x3.xlsx-Gene-lists-Unnamed_8
Caption: Click here for additional data file
Genes (420): AARS1, AARSD1, ABCA5, ABCB9, ABCF2, ABCF3, ABCG4, ABHD14A, ABLIM2, ABTB1, ACHE, ACOT7, ACRV1, ACTL6B, ACTR1B, ADARB1, ADCY1, ADPRHL1, AFTPH, AHI1, ALS2, ANKRD29, ANKRD34A, ANXA6, AP2A1, AP2A2, AP2M1, AP2S1, AP3B2, APBA2, APBB3, ARHGEF11, ASB13, ASNS, ATG16L1, ATL1, ATP13A2, ATP1A1, ATP2B2, ATP2B3, ATP6V0A1, ATP6V1B2, ATP6V1E1, ATPAF1, B4GALT6, BAIAP2, BBS7, BCL7B, BSCL2, BTRC, C11orf87, C12orf43, C2CD2L, C6orf136, CABLES2, CABP1, CACNA2D2, CACNA2D3, CACNB1, CACNG2, CADPS, CADPS2, CALY, CAMK1D, CAMK1G, CAMK2B, CAMK2G, CAMKV, CAMSAP3, CAND2, CAP2, CAPRIN2, CCDC184, CCKBR, CD99L2, CDH12, CDH18, CDH22, CDK5, CDK5R2, CDR2, CELSR2, CEND1, CEP170B, CERS6, CFAP91, CHGA, CHRM1, CHSY3, CKMT1A, CKMT1B, CLCN6, CLIP3, CLSTN1, CNTNAP1, CNTNAP2, COPG1, CORO2A, CPLX1, CPNE4, CPNE5, CS, CUL3, CYB561, CYP2E1, CYP4X1, DCAF4, DCTN1, DDX24, DEPDC5, DHDDS, DHPS, DIRAS1, DLG3, DLGAP2, DLK2, DNAI7, DNAJC27, DNM1, DOC2A, DOP1A, DPP10, DPP6, DYNLT5, EEF1A2, ELAPOR1, ELAVL4, ELOVL4, EMC1, ENO2, ENTPD6, EPB41L1, EPGN, EPHB6, EPM2AIP1, ERLEC1, ESRRG, ETNK2, F12, F8A1, FAM133A, FAM174B, FAM241B, FAM81A, FARSA, FBXL15, FBXO33, FBXW7, FGF9, FHL2, FIBP, FIG4, FLRT3, FOCAD, FRMPD4, GABRD, GABRG2, GAL3ST3, GALNT17, GALNT9, GDAP1L1, GFRA2, GGA3, GLCE, GLS, GLS2, GOT2, GPI, GPR162, GPS2, GRM8, GRSF1, HAPLN4, HERC1, HK1, HMG20A, HPS6, HSPA12A, ICA1, IDH3A, IDH3G, IFT122, IGFBP6, INA, INPP4B, INPP5J, INTS11, INTS5, IPCEF1, IQSEC1, ITPR1, JADE1, KALRN, KCNIP4, KCNS2, KIAA0232, KIAA0513, KIF17, KIFAP3, KLC1, KLC2, KLHDC3, KRT222, LCMT1, LDB2, LGALS8, LMO7, LNX1, LPCAT4, LRFN2, LRFN5, LRRC20, LRRC49, LRRN4CL, LZTFL1, MADD, MAGEE1, MAP1S, MAP2K5, MAP3K9, MAPK1, MAPK13, MAPK8IP2, MARK1, MCF2, MCM4, ME3, MEN1, MICAL2, MKX, MLIP, MPHOSPH8, MPP1, MRPS2, MTMR7, MYCBP2, MYOZ3, MYPOP, NAPB, NCALD, NCKIPSD, NDEL1, NDFIP1, NDRG4, NECAB3, NEFH, NEURL4, NFYC, NGEF, NKRF, NMNAT2, NOMO1, NOS2, NPM2, NPTN, NPTX1, NSF, NUAK1, NUDCD3, OBI1, OGDHL, ORC5, OSBPL10, OSBPL3, OTUB1, OXR1, PAK1, PAK3, PAM, PANK4, PCSK1, PDS5B, PELI3, PEX14, PFKP, PGBD5, PHKG2, PI4KA, PIN1, PISD, PKM, PKNOX2, PLCL2, PLPP7, PNKD, PNMA6A, POMGNT2, POPDC3, PPL, PPME1, PPP1R3F, PPP1R7, PPP2R5D, PRDM2, PREP, PRKAG2, PRKCE, PRPF19, PRRT3, PRSS3, PSMD2, PTH2R, PTPN3, PTPRN, PTPRT, PWWP2B, RAB11FIP5, RAB15, RAB37, RAB40C, RAB6B, RAB9B, RAI1, RALGPS1, RBFOX1, RCAN2, REEP1, RELL2, RETREG2, RGS7, RHBDD2, RNF123, RNF26, RNF41, RNMT, RPRML, RRP12, RTL10, RTN2, RUNDC1, SAE1, SCAMP5, SCG5, SCN1B, SCN4B, SEMA3A, SEMA4F, SERTAD4, SH3GL2, SHROOM2, SLC12A5, SLC16A14, SLC17A7, SLC22A17, SLC25A12, SLC29A1, SLC33A2, SLC38A1, SLC39A10, SLC39A3, SLC66A2, SLC6A15, SLC6A17, SLC9A6, SLITRK3, SLITRK4, SLITRK5, SMAP2, SNAP47, SNAP91, SNCB, SPRYD3, SRA1, SRGAP3, SRPRA, SSBP3, SSX2IP, ST3GAL6, STAC2, STAMBPL1, STAT4, STAU2, STEAP2, STRBP, STX1A, STX3, STXBP1, SUGP1, SULT4A1, SV2A, SV2B, SYNDIG1, SYNGR1, SYP, TAGLN3, TBC1D25, TERF2, TESC, THEMIS, THOC5, THY1, TMEM130, TMEM169, TMEM268, TMEM59L, TOX2, TPRG1L, TRAPPC14, TRAPPC9, TRIM3, TRO, TSPYL2, TUBG1, TWF2, UBE2O, UBL4A, UNC13A, USP11, USP5, VAMP1, VAMP2, VDAC3, VPS33B, VSNL1, WDR54, YARS1, ZBTB24, ZNF25, ZNF365, ZNF385B

Column: tp2016119x3.xlsx-Gene-lists-Unnamed_10
Caption: Click here for additional data file
Genes (367): ABCA1, ACAA2, ACKR3, ACOX1, ACOX2, ACSL5, ACTL6A, ADAMTS1, ADD3, ADGRG1, ADIRF, ADORA2B, AGT, AHNAK, AK2, AK4, AKR1C3, ALDH1L1, ALDH4A1, ALDH9A1, ANGPTL4, ANO6, ANOS1, ANTXR1, ANXA2, ANXA5, APOE, APOL3, APPL2, AQP4, ARHGEF6, ASAP3, ASCC2, ATP1B2, ATP6V0E1, AXL, B2M, BAG3, BBOX1, BCCIP, BGN, BNIP2, BST2, BTG1, C1QTNF1, C1orf162, CACHD1, CALR, CARHSP1, CAT, CAV1, CCDC50, CCNG1, CCNK, CD14, CD151, CD68, CD81, CD99, CDC42EP4, CDH5, CDK2AP2, CDK4, CDKN1A, CEBPB, CEBPD, CFLAR, CHPT1, CHST3, CHSY1, CIB1, CLDN5, CLIC1, CMTM3, CNIH4, CNN3, COL4A1, COMT, CPNE3, CPT2, CSRP2, CTDSP2, CTSH, CXCL16, CYB5B, CYBRD1, CYP4F11, DBI, DCAF12, DDAH2, DDIT4, DECR1, DEPP1, DHRS3, DSE, DTNA, DYNLT1, ECI2, EDNRB, EFNA1, EHD4, ELF1, EMP1, EMP3, EMX2, ENTREP1, EPAS1, EPHX1, EXOG, FAM107A, FAM111A, FAM89A, FBXO8, FCGRT, FERMT2, FGF2, FGFRL1, FGR, FSTL1, FTL, FXYD5, FYN, GATAD2A, GBP2, GFAP, GJA1, GLIS3, GNA12, GNA13, GNAI2, GNAI3, GNG5, GNS, GPR137B, GPT2, GRAMD2B, GSTP1, H1-2, H2AC20, H2AJ, HADHB, HDAC1, HEBP2, HEY2, HIBADH, HLA-A, HLA-E, HMG20B, HSCB, HSDL2, HSPB1, HYPK, ICAM2, IDH1, IFI35, IFITM1, IFITM2, IFITM3, IGF2BP2, IGFBP7, IL10RB, IL17RB, IL18BP, IRF9, ITGA6, ITGAV, ITGB1, ITGB5, ITPKB, JAM2, KANK1, KLF15, LAMB2, LAP3, LEPROT, LGALS3, LIX1, LPP, LRIG1, LRP10, LRP4, LRRC32, LY96, LYN, MAPKAPK3, MAPRE1, MCL1, MERTK, MGST1, MOB3C, MSI2, MSN, MSRB1, MT1A, MT1M, MT1X, MVP, MYH9, MYL12A, NECAP2, NEK6, NES, NFE2L2, NFIA, NFKB1, NFKBIZ, NHERF1, NIBAN2, NINJ1, NPC2, NQO1, NRAS, NTRK2, NXT1, OAF, PALLD, PARP14, PARP4, PDK4, PHF11, PIEZO1, PIR, PITPNC1, PLAAT4, PLCD1, PLIN2, PLOD2, PLSCR4, PLTP, PNP, PODXL, PON2, PPFIA1, PPP1R14B, PRCP, PRDX1, PRDX6, PSAT1, PSMB8, PSME1, PTBP1, PTPN12, PTTG1IP, RAB29, RAB31, RAB34, RAB3IL1, RAB5C, RAP1B, RDH10, RFXANK, RHBDF2, RHOBTB3, RHOC, RHPN2, RIN2, RNF114, ROM1, RPL14, RPL18, RPLP1, RPN2, RPS15A, RPS19, RPS2, RPS27, RPS6, RRAS, RUFY3, S100A10, S100A16, S100A8, S1PR1, SAP30L, SAR1B, SASH1, SAT1, SBF2, SCARA3, SCRG1, SDF2L1, SEC11A, SEC61A1, SELENON, SEMA4B, SERF2, SERP1, SERPINA3, SERPINB6, SERPING1, SHC1, SHMT2, SIPA1, SLC15A3, SLC16A3, SLC39A1, SLC39A12, SLC3A2, SLC44A2, SLC7A2, SNAP23, SNRPG, SOD2, SORBS3, SOX2, SOX9, SP110, SRGN, STAT3, STK3, STOM, STOX1, SUCLG2, SZRD1, TAF10, TAGLN2, TAP1, TBL1X, TDP1, TEAD2, TGFBR2, TGFBR3, TGM2, TIMP1, TIPARP, TLN1, TM4SF1, TMBIM1, TMEM150A, TMEM179B, TMEM216, TMEM51, TMT1A, TMX1, TNFRSF1A, TP53BP2, TPP1, TRAF3IP2, TRIM47, TRIOBP, TRIP6, TSEN34, TSPO, TTC38, TUBB2B, TYMP, UBE2L6, UBXN2A, USP3, VAMP5, VAMP8, VANGL2, VIM, WASF2, WLS, XAF1, XPR1, YAP1, YBX1, YBX3, YES1, ZC3HAV1, ZFHX3, ZFP36, ZFP36L1, ZIC2, ZNF423

Column: tp2016119x3.xlsx-Gene-lists-Unnamed_12
Caption: Click here for additional data file
Genes (71): AATF, ADSL, ATP8B1, AXIN1, BAIAP2, BAZ1B, CACNA1B, CDC45, CHRNA7, CLPB, CRHR1, CRKL, CSMD1, CTNNA3, CTNND2, CYFIP1, DCC, DDX53, DKK1, DLG1, DLG2, DLG4, DVL2, EHMT1, FANCA, FLNA, FMN2, GOLGA4, GREM2, GRK5, IKBKG, ITPR1, KLF13, LIMK1, MALL, MAPK3, MAPT, MED27, MLXIP, MYH11, NDE1, NLGN3, NPHP1, NRXN1, NSF, PAK2, PHF2, PMM2, PRDX3, PRKG1, PRMT8, RFX3, SET, SGSM3, SMARCA2, SPTAN1, STUB1, SUMF1, TADA2A, TAOK2, THAP7, TRA2B, TSSK2, TTC28, TUBGCP5, USP7, WNK2, WNT3, ZNF276, ZNF383, ZNF585B

Column: tp2016119x3.xlsx-Gene-lists-Unnamed_14
Caption: Click here for additional data file
Genes (673): A2M, AADACL2, AARSD1, ABCA12, ABCA13, ABCA2, ABI2, ABI3BP, ACACB, ACP2, ACRBP, ACTN4, ADA2, ADAM18, ADAM22, ADAM33, ADAMTS7, ADCY5, ADGRB3, ADGRE1, ADGRG5, ADGRL2, ADGRV1, ADNP, AGAP2, AGK, AGO1, AHNAK2, AK1, ALMS1, AMY2B, ANK2, ANK3, ANKS1A, ANO5, ANTXR1, AP3B2, AP3D1, APAF1, APH1A, APOC3, AREL1, ARHGAP21, ARHGAP45, ARHGEF10L, ARID1B, ASAH2, ASB1, ASB14, ATP10D, ATP1B1, ATP2B4, B9D1, BCHE, BCL11A, BCORL1, BEST3, BICRAL, BIRC6, BLTP2, BMP1, BRCA2, BRD1, BRWD1, BTN1A1, C2CD3, C2orf42, C3, CACHD1, CACNA1D, CACNA1E, CACNA1S, CACNA2D3, CAD, CAMSAP1, CAPN10, CASK, CATSPERG, CBX4, CCAR2, CCDC14, CCDC18, CCDC90B, CD151, CD72, CDC42BPB, CDCA7L, CDH5, CDX2, CEP350, CERS6, CFAP251, CFAP74, CGNL1, CHD1, CHD2, CHD3, CHD7, CHD8, CHRND, CIAO1, CISH, CIT, CLCA2, CLCN7, CNGB1, CNOT1, CNOT3, CNOT4, CNOT6, CNPY2, CNST, COL12A1, COL25A1, COL26A1, COLEC12, CPA4, CPZ, CSAD, CSDE1, CSMD1, CST9, CSTA, CSTF2T, CTNNB1, CTPS2, CTTNBP2, CUBN, CUL3, CUL5, CYP4F12, CYP4F3, CYP4Z1, DAB2, DAG1, DBR1, DCAF11, DCAF4, DCAF4L2, DCAF5, DDB1, DDR2, DDX20, DENND10, DENND5A, DENND5B, DENR, DEPDC7, DHX9, DICER1, DIP2A, DIP2C, DISC1, DLL1, DNAH10, DNAH11, DNAH17, DNAH2, DNAH5, DNAH9, DNAJB9, DNMT3A, DPP3, DST, DUS1L, DUSP14, DUSP15, DUSP3, DXO, DYNAP, DYRK1A, EBAG9, ECM2, EFCAB5, EFCAB6, EFCAB8, EFR3A, EGFR, EHD2, EIF2B5, EIF3G, EIF4A1, ELAPOR1, ELK1, ELOVL1, ELP1, EMC4, ENPP2, EP400, EPHA1, EPHB2, EPHX2, ERP44, ESS2, ETFB, FAM120B, FAM177B, FAM8A1, FAM91A1, FAT1, FBH1, FBN1, FBXL6, FBXO10, FBXW9, FCGBP, FCRL6, FEZF2, FGD3, FGF22, FLG, FN1, FOXP1, FREM3, FRYL, G3BP2, GABRB3, GAK, GALNT17, GALNT18, GALNT9, GCN1, GIMAP8, GJA10, GLMN, GLRA2, GNAS, GNRHR, GOLGA3, GOLGA4, GORASP2, GPR139, GPR146, GPRASP1, GPRIN3, GPS1, GRIN2B, GRM7, GSAP, GSE1, GSKIP, GTF2IRD1, GTF3C1, GYPE, H2AC8, H2AZ2, HDAC9, HDLBP, HERC1, HIGD2A, HMGXB3, HNRNPF, HNRNPUL1, HRH2, HSD3B1, HSPA4, HSPB2, HTATIP2, ICA1, IFIH1, IFNA4, IKBIP, IL20RB, INCENP, INPP5B, IQCE, IQGAP2, IQGAP3, IRF2BPL, ISY1, ITGA5, ITGA7, ITGB3, ITPR1, ITSN2, JCAD, JMJD1C, JUP, KANK1, KANSL2, KATNAL2, KCNC1, KCNMA1, KCNS1, KCTD20, KDM6B, KIAA0232, KIAA1549, KIF18A, KIRREL2, KIRREL3, KMT2A, KMT2C, KMT2E, KMT5B, KRABD3, KRT80, KRTAP9-3, L1TD1, L3MBTL1, LAMB2, LAMB3, LAMC3, LCN10, LIX1, LLGL1, LMTK3, LRP1, LRP2, LRRC31, LRRC40, LTBP1, LTN1, LVRN, LY6G6F, LZTR1, MACC1, MADD, MANSC1, MAP4, MAPK13, MBD5, MBNL1, MCAM, MCOLN3, MDN1, MED13L, MEF2C, MEGF11, METTL14, MFRP, MICAL2, MINDY2, MKI67, MMP8, MMRN2, MOB4, MPDZ, MPHOSPH8, MPO, MR1, MROH7, MRTFB, MSH6, MST1R, MTCL3, MTHFS, MTMR12, MTMR2, MTMR9, MUC16, MUC17, MUC2, MUC4, MUC5B, MYB, MYBBP1A, MYCBP2, MYH10, MYH9, MYO7B, MYO9B, MYOF, NAA40, NACA, NAPRT, NAV2, NAXD, NCAPD2, NCKAP1, NCOR1, NEB, NF1, NFIA, NIBAN2, NISCH, NLGN1, NLRX1, NOLC1, NOTCH3, NPFFR2, NR2F1, NR3C2, NR4A2, NRXN1, NSUN7, NTNG1, NUAK1, NUP133, OBSL1, OPLAH, OPRL1, OR10Z1, OR11L1, OR52E6, OR5AC2, OR5M9, OR8H1, OSER1, PACS2, PAEP, PAFAH1B2, PAOX, PAX5, PBRM1, PCDHA13, PCDHB16, PCDHB4, PCNX1, PCOLCE, PDCD1, PDGFD, PDIA6, PDLIM1, PER1, PEX5L, PFKM, PGAP6, PHF19, PHF2, PHF3, PIAS1, PIK3R2, PITPNM3, PIWIL4, PLCD4, PLD5, PLEKHA4, PLEKHA8, PLOD3, PLXDC1, PLXNB1, PM20D1, PNISR, PNPLA7, POGZ, POLQ, POLR2A, POLRMT, POU3F4, PPIP5K2, PPM1D, PPP1R15B, PPP1R26, PPP2R1B, PPRC1, PRAMEF12, PRCP, PRKCA, PROS1, PRPF39, PSEN1, PSMG4, PTEN, PTGES, PTGR1, PTK7, PTPRK, PTPRM, PWWP2A, PXDN, PYHIN1, RAB2A, RABGGTA, RABL6, RAD21L1, RBM27, RBMS3, RDH8, RELN, REST, RETN, RFWD3, RFX2, RFX8, RGMA, RGS22, RHOT2, RIC1, RIC8A, RIMS1, RIMS2, RNF123, RNF38, RNPEPL1, RO60, ROS1, RPL21, RPS6KA3, RPS6KB2, RTF1, RTN4RL1, RUVBL1, RYR1, SBF1, SBF2, SCARB2, SCN1A, SCN2A, SCP2, SCRIB, SCUBE2, SDHA, SEC24D, SEMA4G, SESN2, SETBP1, SETD2, SETD5, SF1, SFPQ, SGSM3, SH2D3C, SH3RF3, SHANK2, SLC17A3, SLC22A9, SLC25A29, SLC25A39, SLC26A5, SLC2A10, SLC30A5, SLC39A5, SLC4A2, SLC5A1, SLC6A1, SLC6A13, SLC6A3, SLC7A7, SLCO1C1, SLFN5, SMAD2, SMARCC1, SMARCC2, SMC3, SMCHD1, SNAPC5, SND1, SNRK, SNTG1, SNX5, SORCS1, SP7, SPAG17, SPANXD, SPAST, SPATA13, SPATA31F1, SPMIP8, SPP2, SRBD1, SRCAP, SRGAP3, SRPRA, ST3GAL3, ST3GAL6, STARD9, STAT2, STIL, STK11, STK36, STXBP1, STXBP3, SUCLA2, SUPT16H, SV2B, SVIL, SWAP70, SYNE1, SYNRG, TANC2, TAS2R10, TAS2R3, TATDN2, TBC1D23, TBC1D2B, TBL1XR1, TBR1, TBX18, TCF3, TCF7L1, TECTA, TEKT1, TET1, TGM3, THBS3, THSD7A, TIPIN, TLK2, TM4SF19, TMC4, TMEM178A, TMEM41A, TMPRSS2, TNKS, TOP1, TOP3B, TOPORS, TPK1, TRAF7, TRAPPC14, TRDMT1, TREH, TRIM17, TRIM6, TRIO, TRIP12, TROAP, TRPM5, TRPM7, TRPV5, TRRAP, TSC2, TSNARE1, TSPAN17, TSR2, TTF2, TTN, TUBA1A, TUBGCP5, TXNDC5, UBE3C, UBN2, UBR3, UGGT1, UGT2B10, UIMC1, UNC80, UPF3A, USH2A, USP15, USP24, USP46, UTP20, VAV3, VCP, VNN1, VPS18, VPS39, VPS4A, VWCE, WDFY3, WDR4, WDR55, WHR1, XIRP1, XPO5, YTHDC2, ZBTB41, ZC3H12B, ZFP69, ZFYVE26, ZKSCAN5, ZMAT5, ZMYM2, ZMYND11, ZMYND8, ZNF213, ZNF292, ZNF311, ZNF335, ZNF33A, ZNF366, ZNF404, ZNF420, ZNF445, ZNF451, ZNF594, ZNF638, ZNF644, ZNF813, ZNF860, ZNF99

Column: tp2016119x3.xlsx-Gene-lists-Unnamed_16
Caption: Click here for additional data file
Genes (101): ADNP, AGAP2, ANK2, APH1A, ARID1B, ASH1L, ASXL3, ATP1B1, AXL, BCL11A, BIRC6, BLTP2, BRSK2, BRWD1, CACNA1D, CACNA2D3, CAPN12, CCSER1, CD163L1, CDC42BPB, CERS4, CHD8, CSDE1, CSNK1E, CSTF2T, CUL3, DNAH10, DPP3, DYNLT2, DYRK1A, EMSY, EP400, ETFB, FCRL6, GABRB3, GALNT18, GGNBP2, GRIN2B, GSDMC, GSE1, HDLBP, IQGAP2, JADE2, JUP, KATNAL2, KDM3A, KDM4B, KDM6B, KLC1, KMT2C, KMT5B, KRT34, LEO1, LRRC14, MIB1, MTMR12, MYH10, MYO9B, MYOC, MYT1L, NAA15, NAXD, NCKAP1, NR3C2, NRXN1, NSD2, PCOLCE, PLA1A, POGZ, PPM1D, PRPF39, PTEN, PTPRM, QRICH1, RAB2A, RANBP17, RELN, S100G, SCARA3, SCN2A, SETBP1, SHANK3, SIX2, SLC6A1, SLCO1B1, SLCO1B3, SMURF1, SRPK2, STXBP5, SYNGAP1, TAF4, TBR1, TCF3, TGM1, TRIO, TTLL3, UBN2, UTP6, VIL1, ZNF559, ZNF774
